Paper: PMC8290175
Gene lists read by software from the paper's tables and supplementary files (Rummagene). Names were converted to human gene symbols, whatever the organism studied; row order is not kept.

Column: Table_4.XLSX-Sheet1-Unnamed_1
Caption: 1,171 DEGs, of which 376 were upregulated and 795 were downregulated (Figure 1C and **Supplementary Material 4**)  Click here for additional data file
Genes (567): A2M ABCA1 ABCB9 ABCC1 ABCC4 ABCC6 ABCG2 ABHD2 ACACB ACE ACOT7 ACSL4 ACSS1 ACTR3 ADA2 ADAM22 ADAMTS1 ADAMTS15 ADAMTS17 ADAMTS2 ADAMTS20 ADAMTS4 ADAMTS8 ADAMTS9 ADGRB1 ADGRG1 ADGRG2 ADM ADORA2B ADRA2A AGTR1 AGXT AKAP7 ALCAM AMH ANGPTL4 ANKIB1 ANXA2 ARFGEF3 ARHGEF10 ARHGEF4 ARL4A ARPC5 ASAH2 ASB10 ASB11 ASB12 ASB14 ASB4 ASB5 ASPG ASS1 ATF3 ATP1B1 ATP6V1A B3GNT2 B4GALT4 B4GALT5 BAG3 BATF BBS2 BBS5 BCL2L10 BCL2L11 BICC1 BOC C1QA C1QC C1QTNF6 C3 C7 CAB39L CAD CADPS CALCA CALCR CAMK1 CAT CBX4 CCL4 CCNB1 CCND2 CCSAP CD200 CD2AP CD36 CD38 CD44 CD47 CDH2 CDK14 CDO1 CEBPB CEBPD CELF6 CELSR3 CEMIP CENPQ CEP350 CEPT1 CES1 CGN CH25H CHRNA1 CHST15 CISH CLCN1 CLCN6 CLEC2D CLGN CMKLR1 CMKLR2 CNGA2 CNP CNTLN COMT CPEB2 CPM CPT1A CREB5 CRH CSF1 CSF3R CSNK1E CTDSPL2 CTSL CX3CL1 CXCL12 CXCR1 CXCR4 CYP2W1 CYP51A1 DAPK1 DCP1A DDAH1 DDIT3 DDR2 DDX21 DDX3X DDX5 DES DGAT2 DGKD DGKQ DHX40 DIO2 DIO3 DKC1 DMBT1 DMRT2 DNA2 DNAJB4 DNAJC28 DNMBP DSTYK DUSP5 DZIP1 EDA2R EDNRB EEA1 EGF EGLN3 EGR2 ELL ELOVL1 EMCN ENAH EOGT EPB41L3 EPHA10 EPHA2 EPHA5 EPS8 ERBIN ESR1 ESRRG EYA1 FABP1 FABP3 FANCM FAS FASN FBXO40 FKBP1A FLNA FNIP2 FOSL2 FOXO1 FOXO3 FRS2 FYN FZD4 FZD8 GABARAPL1 GADD45A GADL1 GAK GAS7 GATA2 GATB GBGT1 GDF15 GDF6 GEMIN8 GFPT2 GIPC2 GJA1 GJA5 GK GK5 GLUL GNA13 GPER1 GPR146 GPR160 GRB10 GRIP1 GRK3 GSN GYPC HBE1 HDAC9 HECTD3 HERC4 HOOK1 HPGD HPX HS3ST5 HSD17B7 HSF2 HSPB2 HSPB8 HTRA3 HYOU1 IFNAR1 IFT22 IFT70A IGF1R IGF2 IL10RA IL10RB IL13RA2 IL1R1 IL20RA IL33R IL36R IL4R IL6 INA ING1 IPPK IRF4 IRF7 IRS1 ITGA6 ITGA8 ITGA9 ITPR3 ITSN1 JUN JUND KCNJ12 KCNJ15 KCNJ5 KCNJ8 KCNQ1 KCNT1 KIF11 KLF11 KLF5 KLF9 KRIT1 LARP6 LATS2 LDHB LDLRAP1 LIFR LMNB1 LOX LOXL1 LPL LSS LVRN LYN MAGI1 MAGI3 MAMLD1 MANEA MAP2K3 MAP3K14 MAP3K8 MAP4K5 MAP9 MCM8 MET MGAM MGP MGST1 MICAL1 MITF MMD MMP24 MNT MOCS1 MSMO1 MTHFD2 MUTYH MXI1 MYC MYF6 MYOD1 MYOT NEDD4 NFKBIZ NFYA NLE1 NMNAT1 NMT2 NOL6 NOP2 NOXO1 NPC1 NPR3 NR4A3 NRBP1 NRIP1 NT5E NTMT2 NTN4 NUDT12 OBSL1 OTUD1 P4HB PALM2AKAP2 PAPSS1 PCSK1 PDCD10 PDE12 PDE4A PDP1 PDXK PDZRN3 PER1 PEX2 PGM2 PHACTR4 PHF19 PHOSPHO2 PIM1 PIM3 PISD PITX2 PLA2G10 PLA2G4B PLAGL1 PLAU PLCL2 PLEKHA8 PLEKHG5 PLIN2 PLIN3 PLK3 PLOD2 PLS3 PMP22 PNPLA2 PNPLA8 PODXL POM121 PPARGC1A PPM1K PPP1R27 PPP1R3A PPP2R3A PPRC1 PPTC7 PRAM1 PRCP PREX1 PREX2 PRKG1 PRODH PRSS23 PRUNE2 PSD PSTPIP1 PTGFRN PTK2B PTPN12 PTPN2 PTPN9 PTPRQ RAB7B RAB9A RAD9B RAF1 RAPGEF6 RASGRP1 RASSF1 RDH10 RET RETSAT RFWD3 RHEB RHOB RHOC RIC1 RILP RIMS4 RNF152 RNF217 ROR2 RPH3AL RPRM RPS6KA1 RRAD RRS1 RTN4RL2 RUNX1T1 RXRA S100A10 SAP130 SCN2A SCN2B SCN4A SCNN1G SDC2 SDC4 SDCBP SELE SELENOI SEMA3B SEPSECS SERPINE2 SETMAR SGPL1 SH2B1 SH3BP4 SH3RF1 SHMT1 SIAH1 SIK3 SIX2 SLC12A2 SLC17A5 SLC1A2 SLC22A23 SLC22A3 SLC24A3 SLC25A1 SLC25A10 SLC25A15 SLC25A22 SLC25A29 SLC25A33 SLC25A5 SLC25A6 SLC26A5 SLC27A4 SLC2A1 SLC36A1 SLC38A6 SLC39A10 SLC39A6 SLC43A3 SLC47A1 SLC4A4 SLC4A7 SLC6A4 SLC7A1 SLC7A11 SLC8A1 SLC8A3 SLIT2 SMAD9 SMARCA5 SMOX SMPD1 SNAP29 SNRK SNX16 SNX8 SOAT1 SOCS1 SOCS3 SP1 SPART SPATA7 SPRY1 SPRY2 SPSB1 SPTB SQLE SRC ST6GALNAC2 ST6GALNAC4 STEAP3 STRADB STYK1 SYNE1 TADA1 TBX15 TCAP TCF7L1 TDP2 TEX14 TF TFCP2 TGFBI TGFBR3 TGIF1 TGM2 TGM4 THBS1 TIE1 TIMP3 TNFRSF1A TNFRSF21 TNFRSF25 TNFRSF6B TNS1 TOB1 TOE1 TP73 TPCN2 TPM4 TRAF3 TRIM63 TRIM7 TRPV2 TRPV3 TSC1 TSPAN18 TTLL7 TUBB TUSC3 UAP1 UBE2D1 UBE2V1 UCK1 UCK2 UGCG UGDH UHRF2 ULK2 UNC13D UNG UPRT URB1 UTP4 UXS1 VAMP2 VCAM1 VCL WDR4 WDR43 WEE1 WHAMM WWC1 XBP1 ZBTB10 ZBTB2 ZBTB25 ZBTB47 ZBTB8A ZFYVE26 ZRANB1

Column: Table_3.XLSX-Sheet1-The_specific_primers_for_qRT-PCR_in_this_study
Caption: for Biotechnology Information (Bethesda, MD, United States) website, and specificity was determined using BLASTN (**Supplementary Material 3**)  Click here for additional data file
Genes (7): CEBPB FOSL2 FOXO1 FOXO3 PIK3CB PPP2R2D PRKAG3

Column: Table_5.xlsx-Sheet1-Relationship_between_modular_co-expressed_genes_and_MG_traits
Caption: genes may coparticipate in similar biological pathways and coregulate MG metabolism. The data in **Supplementary Material 5**  Click here for additional data file
Genes (9): CEBPB FOSL2 IGBP1 MAP3K14 PPP2CA PPP2R5E SLC12A4 SLC2A14 SLC38A2
